Paper: PMC5791377
Gene lists read by software from the paper's tables and supplementary files (Rummagene). Names were converted to human gene symbols, whatever the organism studied; row order is not kept.

Column: 13058_2018_933_MOESM7_ESM.xlsx-C_-_ARness_signature-45-gene_AR-ness_signature
Caption: the molecular composition of the HER2E subtype, other than increased transcription of HER2 and GRB**7**  Characterization of HER2E tumors and AR-ness signature. (A) Overview of genes differentially expressed between HER2E and non-HER2E TCGA tumors, accounting for ER expression, PR expression, and PAM50 proliferation score, and omitting genes on chromosome 17. (B) Gene set enrichment results for the C2 gene set collection from MSigDB [22] (KEGG gene sets were removed), for the comparison of HER2E versus non-HER2E TCGA tumors. (C) 45-gene AR-ness signature. (XLSX 6449 kb)
Genes (45): DHRS2, AZGP1, ARTN, SGCB, FOXC1, PYGL, WDR33, ALCAM, CEBPD, PLOD2, CTSV, SMO, PIP, ANP32E, MARCHF3, FBXO31, ALDH4A1, PARVB, ECHDC2, CHST3, PMAIP1, SPP1, DEK, LMO4, CYP4F8, SERHL2, ALDH3B2, EHBP1, ATP11A, PLAUR, CLIP4, CALU, PAPSS1, WWTR1, SERPINB5, FAM174B, FSCN1, SCD, SLC16A1, DSC2, GGT1, NNT, AR, FERMT1, RND1

Column: 13058_2018_933_MOESM10_ESM.xlsx-Co-amplification_events-Overview_of_931_genes_in_14_regions_that_are_significantly_co-amplified_with_HER2_in_the_TCGA_and_Metabric_cohorts
Caption: 27.6% of HER2A tumors and in a maximum 5.6% of non-HER2A tumors (Additional file **10**)  HER2 co-amplification events: 14 regions with 931 genes are significantly co-amplified with HER2 in TCGA and Metabric combined cohorts (Fisher’s exact FDR p value <0.05). Percentage of amplification in the HER2A vs. non-HER2A tumors, Fisher’s exact FDR p value, and gene annotation are shown. Genes in the core or broad HER2 amplicon are listed, and known cancer genes as reported previously [44, 45] are highlighted. (XLSX 104 kb)
Genes (707): NME2, KRT15, GH1, KPNA2, CUEDC1, EPN3, SNX11, VEZF1, CCL2, ARMC7, KRT32, RARA, NSRP1, EIF5AL1, MRPL10, ANKRD13B, GAST, MYO18A, CACNG1, KIF2B, TAOK1, CDC27, NEK8, PIGS, MBTD1, BPTF, SLC5A10, CCT6B, KCNK4, DDX42, KRT12, SMIM5, SLC16A5, NRXN2, PYGM, HOXB13, EPOP, PRR29, GAS2L2, CCL11, MAP2K6, COASY, RNASE12, KRTAP1-1, GOSR1, KRT37, RAPGEFL1, PTGES3L, RPL38, ABCA6, RNF43, STX5, P3H4, NT5C, MMP28, AOC2, GNGT2, CDK12, IFT20, TEX14, RPL23A, ZNF652, PRR15L, EVI2B, KRTAP4-3, OSGEP, KRT19, DRC3, KRTAP4-11, ATP5MC1, CRYBA1, RASGRP2, SOCS7, NLE1, KRTAP4-5, TTC5, TBX21, TUBD1, ACE, SPAG9, TBC1D3F, TMEM254, SFTPA1, MYL4, PPP1R1B, PSMC5, EFCAB13, ALDH3A1, ABCA5, FAM20A, RPRML, KRTAP4-6, ODAD4, IKZF3, C17orf67, ALDOC, TLCD1, CWC25, FNDC8, PTRH2, KRT13, TADA2A, SOBP, KRT26, PSMD3, TRMT112, ARL4D, WDR74, GSDMB, MRPL58, TEX2, LOC100653049, SLC22A25, USP32, DNAJC7, MSI2, TBKBP1, KRTAP9-1, HNF1B, ULK2, CCNB1IP1, CCL4L2, TMEM106A, SMCR8, STRADA, CDK5RAP3, HNRNPC, PPP1R9B, RAB5C, KRT31, RPS6KB1, TBC1D3B, HCRT, TOM1L1, QRSL1, HOXB4, SMARCD2, LUC7L3, C17orf78, RASL10B, TTLL6, RNASE4, KAT7, RAB5A, MTRES1, CASKIN2, ALKBH5, TMEM94, PIGW, TRAF4, TUBG1, KRTAP4-1, POMP, TSPOAP1, SLFN5, APPBP2, UNC45B, CCL16, KRT9, VAT1, NUP85, WNT9B, GJD3, TOX4, NEUROD2, ZNF217, FAM222B, TMEM97, PP2D1, NUFIP2, RGS9, PSMB3, OR11H6, SLFN12, KRT222, LRRC3C, SLC47A1, KCNJ18, PNPO, EFHB, SCRN2, GPR142, SLC22A8, MYO1D, PCGF2, NXF1, KRT23, OR11H4, CDC6, OR4N5, SPAG5, CCDC200, FAM117A, KCTD2, PLAAT3, SLC22A24, GGNBP2, FTSJ3, DUSP3, SLFN14, MIF4GD, ATPAF2, PIP4K2B, ASIC2, KRTAP9-4, LIMD2, STXBP4, SLC16A6, RPGRIP1, AKAP1, WIPF2, MRPL45, SCN4A, MSL1, TEFM, ACLY, CSH2, SRCIN1, XYLT2, KCNH6, KRT10, KRTAP4-4, TUBG2, TP53I13, CA10, KRT25, SYNRG, ALDH3A2, KRT20, JUP, EIF1, TAF15, ANG, FBXO47, CCL13, AOC3, ZNF385C, CASC3, ERBB2, SLC22A6, CALCOCO2, PPM1D, CDR2L, CCDC88B, KRTAP9-6, DGKE, DHRS13, ACACA, CCL4L1, ORMDL3, CPD, CBX1, EFCAB5, LHX1, KRT17, SUZ12, HOXB7, SUMO2, FADS6, DNAI2, VPS25, RPS6KA4, KRT34, YPEL2, TNS4, BEND3, KRTAP9-3, KCNH4, KRTAP1-3, VTN, ZNF207, OR4L1, FBXL20, SLC46A1, SNX3, OR4K14, CNTD1, KRT38, KRT35, OTOP3, STAT5B, HSF5, RHBDL3, RDM1, AATF, ZPBP2, TBC1D3G, DDX52, TRIM25, LRRC46, TMIGD1, ABHD15, SAMD14, AMZ2, RPL23, ICAM2, STAT5A, TSEN54, ATAD5, WFIKKN2, GNA13, KLHL11, B9D1, MRPL27, MPP3, TOP3A, RAD51C, EVI2A, KRT28, HOXB5, SKA2, CCL14, CCL15, CCR7, MTMR4, LYRM9, EDDM3A, ERAL1, PGBDF, MLLT6, MRPS7, VMA12, HID1, ANKRD40CL, RETREG3, OR4K13, SMARCE1, KRTAP3-3, KRT16, NFE2L1, LASP1, KPNB1, PRR11, TSHZ2, OR11G2, SNF8, ZCCHC24, MMD, BLMH, ITGA3, EFCAB3, PECAM1, OR4E2, ITGB3, SLFN11, SAP30BP, RAB34, PSMC3IP, PNP, MARCHF10, ACSF2, KRTAP9-8, SARM1, SSH2, SDF2, CACNA1G, CSH1, TMEM132E, COPRS, CACNG5, BTBD17, TEP1, LGALS9C, WNT3, MED1, EZH1, CNTNAP1, POLG2, SPECC1, RPL19, TBC1D3H, EVPLL, KRT14, ABCA10, LRRC59, SPOP, MIEN1, APOH, CEP112, KCNH8, PSME3, TNFAIP1, KRTAP9-7, RNF6, MPP2, PARP2, OR6S1, CSHL1, CCL8, SMG8, KRT39, SOST, BCAS3, MAP3K3, MRM1, DHRS11, PSMD11, CCR10, SKAP1, ABCC3, CCL7, RPL27, ZMIZ1, DHX40, CHAD, CDK5R1, KRT24, SCPEP1, KRTAP17-1, ANKFN1, CATSPERZ, MRC2, IGFBP4, ABCA9, OR4D2, G6PC1, ZNHIT3, NR2E1, OTOP2, DYNLL2, TRIM37, NXPH3, METTL3, SPMAP1, ERN1, NSF, ARL5C, KRT33A, KSR1, COIL, KRT36, NOL11, DHX58, ERLN, CHRM1, COPZ2, CAVIN1, RUNDC1, CNP, DCAF7, ABI3, BLTP2, LLGL1, ANKRD40, RAB11FIP4, COA3, LYZL6, METTL2A, PRAC2, MAPK7, TTYH2, AMER2, GPR179, UTP6, KAT2A, SEZ6, HOXB2, TOB1, FOXO3B, OSBPL7, SEBOX, AKAP10, KRT33B, KRTAP4-2, MPO, DHRS7B, RND2, CACNB1, NT5C3B, KRTAP4-9, CFAP97D1, TMEM98, GH2, GSDMA, PIPOX, STAC2, TOP2A, HOXB6, SGCA, OR4D1, TBC1D3C, GOSR2, PITPNC1, RNASE6, DDX5, ADAP2, KLHL33, WSB1, OR5AU1, RHOT1, MFAP4, CRLF3, KRTAP9-2, MRPS25, SALL2, C17orf58, NR1D1, ATP6V0A1, PLEKHH3, GHDC, WNK4, SLC35B1, MYO15B, CCL23, CHCT1, IFI35, TBX2, ATL3, GRB2, KRTAP2-2, STARD3, BRIP1, VMP1, AP2B1, HOXB8, PRKAR1A, USH1G, SLC35G3, CCL18, IGF2BP1, MYCBPAP, SLC25A19, SP6, CACNG4, APEX1, MRPS23, NAGLU, ZFP64, BECN1, CCL1, ESRRA, NKIRAS2, RNF135, NACA2, EPX, SFTPA2, NOS2, EDDM3B, HEATR6, NAT9, TBC1D28, CYB561, CCDC47, NME1-NME2, SLFN12L, RAB2B, ABCA8, PROCA1, FOXN1, PPM1E, RTN4IP1, PHF12, NF1, GDPD1, KRTAP2-1, HOXB3, DLX3, EME1, HOXB9, MKS1, CEP95, INTS2, GIT1, KRTAP2-4, KLHL10, SLFN13, AXIN2, RNASE1, SLC22A10, CA4, HLF, LGALS9, KCNJ12, RNF112, HSPB9, GRB7, NHERF1, FLOT2, RSKR, KRTAP4-8, GIP, COL1A1, KIF19, PGAP3, KRT27, RAD51D, PIP4P1, BRCA1, HOXB1, TBC1D3, PHOSPHO1, SP2, FDXR, LRRC37A3, COX11, LGALS9B, SUPT16H, TANC2, EPN2, TACO1, PEX12, RECQL5, HSD17B1, LPO, STAT3, RNFT1, CD79B, NGFR, SUPT6H, KRTAP16-1, TMEM92, MYO19, PDSS2, KRT40, LLGL2, OR4K17, CCL3, GRIN2C, PPIF, NPEPPS, SUPT4H1, PHB1, OMG, SLC47A2, CCL3L3, ATP5PD, USP22, POLDIP2, PDK2, RAMP2, UBE2Z, SPATA20, CSF3, MAP2K3, B4GALNT2, KRTAP3-2, TBX4, CISD3, NATD1, PRAC1, OR4K15, SMURF2, TMEM100, RSAD1, SPACA3, KRTAP1-5, GGA3, HAP1, UNC119, PPY, SRSF1, PSMD12, AARSD1, PLXDC1, SLC38A12, DUSP14, ARHGAP23, ZNF830, CCL3L1, CLTC, PRDX5, PCTP, C17orf75, SLC46A3, TCAP, SLC3A2, NOG, LRRC37B, KRTAP4-12, THRA, UTP18, SEPTIN4, CHD8, PNMT, TMEM11, SLC13A2, RNASE11, MIEF2, TAC4, FLII, FKBP10, MED13, KRTAP9-9, CORO6, HEATR9, HELZ, LIG3, RAB37, CDRT15L2, CCL4, JPT1, TLK2, WIPI1, NME1, KRTAP4-7, PRKCA, CCL5, NLK, MED24, GAB4, KRTAP3-1, MLX, SLC6A4, RFFL, DLX4, NBR1, ARSG
